Paper: PMC6370703
Source: Rummagene, which extracts columns of genes from supplementary tables. Genes are given as human symbols even where the study used another organism, and not in the table's order.

Column: fped-07-00006.nxml--Nearest_gene_s
Caption: Eight GWAS evaluated the association with asthma (33, 35, 37, 38, 42–44, 46) (Supplementary **Table 1**)  Summary of the most significant variants identified by the genome-wide association studies of asthma susceptibilityIL1RL1TSLPIL13NDFIP1HLA-DQA1BACH2IL33LRRC32STAT6fSMAD3ERBB2ZNF652-PHBGRB7fGRB7-IKZF3IKZF3ZPBP2ZPBP2-GSDMBGSDMBORMDL3ORMDL3-LRRC3CPSORS1C1GRM4fEQTNfJMJD1CfREEP3f
Genes (15): HLA-DQA1, NDFIP1, IL33, ERBB2, IL33R, BACH2, SMAD3, GSDMB, IKZF3, ORMDL3, LRRC32, TSLP, ZPBP2, IL13, PSORS1C1
